Gene lists read by software from the paper's tables and supplementary files (Rummagene). Names were converted to human gene symbols, whatever the organism studied; row order is not kept.

Genes (23): ATM, CDK12, CDKN2A, CHEK2, CREBBP, CTNNB1, EGFR, ERBB3, FGFR1, MDM4, MED12, MLH1, MYC, NF1, NRAS, PIK3CA, PTCH1, PTEN, RICTOR, SETD2, SMARCA4, TERT, TP53
Column: oyaf012_suppl_supplementary_tables_1.docx-0-Gene

Paper: PMC11806198
